Gene lists read by software from the paper's tables and supplementary files (Rummagene). Names were converted to human gene symbols, whatever the organism studied; row order is not kept.

Genes (6): GMNN ORC6 CDC6 ORC1 ORC4 CDT1
Column: 13023_2024_3430_MOESM1_ESM.docx-2-Gene

Paper: PMC11715027
